Paper: PMC12578735
Source: Rummagene, which extracts columns of genes from supplementary tables. Genes are given as human symbols even where the study used another organism, and not in the table's order.

Column: 40291_2025_801_MOESM1_ESM.xlsx-DCP_genes-Online_Resource_1_List_of_genes_included_in_the_genetic_panel
Genes (45): CCDC39, CCDC40, CCNO, CFAP221, CFAP298, CFAP300, DNAAF1, DNAAF11, DNAAF19, DNAAF2, DNAAF3, DNAAF4, DNAAF5, DNAAF6, DNAH1, DNAH11, DNAH5, DNAH8, DNAH9, DNAI1, DNAI2, DNAJB13, DNAL1, DRC1, DRC2, DRC4, FOXJ1, GAS2L2, HYDIN, LRRC56, MCIDAS, MNS1, NME8, ODAD1, ODAD2, ODAD3, OFD1, RSPH1, RSPH3, RSPH4A, RSPH9, SPAG1, SPEF2, STK36, ZMYND10

Column: 40291_2025_801_MOESM7_ESM.docx-0-Gene
Genes (20): CCDC39, CCDC40, DNAAF1, DNAAF11, DNAAF19, DNAAF4, DNAAF6, DNAH1, DNAH11, DNAH5, DNAH9, DNAI1, DNAI2, DNAJB13, MNS1, ODAD3, ODAD4, RSPH1, RSPH4A, RSPH9
